Paper: PMC3875952
Gene lists read by software from the paper's tables and supplementary files (Rummagene). Names were converted to human gene symbols, whatever the organism studied; row order is not kept.

Column: cancers-05-01522.nxml--Marker
Caption: [83,84,85]. Prostasome specific markers are commonly found to be located at the plasma membrane (**Table 2**)  Prostasomes protein markers and their common subcellular localizationPSMACD38Anx1CD59CD46CD55
Genes (5): CD38, CD46, CD55, CD59, FOLH1
